Paper: PMC9729304 (part 22 of 25)
Gene lists read by software from the paper's tables and supplementary files (Rummagene). Names were converted to human gene symbols, whatever the organism studied; row order is not kept.

Column: 41467_2022_35043_MOESM8_ESM.xlsx-ACI_TGFBRi_cluster2-gene
Caption: cell expressing G2/M cell cycle phase markers (G2/Mhigh) or progenitor-like cells expressing alveolar markers (Elf**5**)  Supplementary Dataset 5
Genes (1092): ABCA1, ABHD14B, ABHD2, ACAA2, ACACB, ACLY, ACOT1, ACP3, ACP6, ACRBP, ACSL1, ACSM3, ACTA1, ACTA2, ACTB, ACTG2, ACTN1, ACTR3, ACVR1, ADAMTS9, ADD3, ADGRG1, ADGRL2, ADSS2, AEBP1, AFAP1, AFDN, AGRN, AHNAK, AHR, AKAP12, AKR1B1, ALCAM, ALDH2, ALDH7A1, ALDOA, ALDOC, ALPL, ANGPTL4, ANKH, ANKRD11, ANKRD13C, ANKRD50, ANO1, ANO3, ANP32B, ANXA1, ANXA11, ANXA2, ANXA4, AP1S3, APH1B, API5, APOE, APPL2, APRT, AQP5, AR, ARC, AREG, ARF3, ARFGAP3, ARG1, ARG2, ARHGAP20, ARHGAP21, ARHGAP8, ARL13B, ARL5B, ARL6IP5, ARPC1A, ARPC1B, ARRDC4, ASAH1, ASAP1, ATE1, ATF3, ATP1B3, ATP2A2, ATP2B1, ATP2B4, ATP2C2, ATP5F1A, ATP5F1B, ATP5F1D, ATP5F1E, ATP5MC1, ATP5MC3, ATP5ME, ATP5MG, ATP5PD, ATP5PF, ATP5PO, ATP6V1B1, ATP6V1B2, AXL, AZIN1, B2M, B3GNT2, BACE2, BAG2, BAIAP2, BAIAP2L1, BARX2, BASP1, BBX, BCHE, BCL2L11, BCL7C, BGN, BIRC2, BLOC1S6, BRI3, BRMS1, BSPRY, BST2, BTG1, BTG2, BTN1A1, BZW1, C1GALT1, CABCOCO1, CACNA2D1, CADPS2, CALD1, CALU, CAMK2G, CAP1, CAPG, CAPN6, CAPZB, CARHSP1, CAV1, CAVIN1, CAVIN2, CAVIN3, CBLC, CCDC107, CCDC50, CCDC88A, CCDC88C, CCL2, CCN2, CCND2, CCNG1, CCNI, CCNL1, CCPG1, CCS, CCT6A, CD164, CD164L2, CD200, CD24, CD302, CD320, CD44, CD82, CDC50B, CDCP1, CDH1, CDH13, CDH3, CDK2AP1, CDKN1C, CDO1, CDV3, CEBPB, CEBPD, CEMIP2, CEP164, CFAP298, CFI, CFL1, CGN, CGNL1, CHD7, CHI3L1, CHKA, CHMP4C, CHST1, CIB2, CIRBP, CITED1, CKB, CKS1B, CLCA1, CLCN3, CLDN3, CLDN4, CLDN7, CLDN8, CLIC1, CLU, CMTM5, CMTM8, CNN1, CNN3, COL12A1, COL14A1, COL17A1, COL18A1, COL2A1, COL4A1, COL4A2, COL4A4, COL5A2, COL7A1, COL9A1, COL9A2, COL9A3, COMT, COPB1, COTL1, COX17, COX4I1, COX5A, COX5B, COX6A1, COX6B1, COX6C, COX7A2, COX7B, COX8A, COXFA4, CPE, CPED1, CPM, CPNE8, CRABP2, CRB3, CREB3L4, CREB5, CRELD1, CREM, CRIP2, CRISPLD2, CRYAB, CRYM, CSAD, CSN1S1, CSN3, CSRP1, CST3, CTDSPL, CTNND2, CTSA, CTSB, CTSC, CTSD, CTSH, CXCL1, CXCL10, CXCL14, CXCL16, CXCL2, CYB561, CYB5A, DAB2, DACT3, DAD1, DAG1, DAPK1, DBI, DCLK1, DDAH1, DDIT4, DDT, DDX41, DEXI, DGKI, DIP2C, DKK3, DLK1, DLK2, DLL1, DMD, DNAJA1, DNAJB1, DNAJC15, DOCK1, DPEP1, DSC3, DSP, DST, DSTN, DUOX1, DUSP1, DUSP14, DUSP22, DUSP6, DUSP7, DUSP8, DYNLT3, DZIP1, ECHDC1, ECI1, EEF2K, EFR3A, EGFL6, EGFL8, EGFR, EGR2, EHBP1, EHD4, EHF, EID1, EIF2AK2, EIF4A2, EIF4G2, EIF4G3, ELF3, ELF5, EMD, EMID1, EMP2, ENAH, ENG, ENO1, ENOX1, ENPP3, ENTPD1, EPAS1, EPB41L2, EPCAM, EPRS1, EPS15, ERBB3, ERH, ESRP1, ETHE1, ETS1, ETS2, ETV1, ETV5, EVL, EVPL, EZR, F11R, FAM13B, FAM13C, FAM177A1, FAM184A, FAM20C, FAM32A, FAM3C, FAM89B, FASN, FAT1, FBLIM1, FBLN2, FBN1, FBXL22, FBXO11, FDPS, FERMT1, FERMT2, FGF1, FGFR1, FGFRL1, FJX1, FKBP9, FLNA, FLNB, FLT1, FMOD, FNBP1L, FNDC7, FOS, FOSB, FOXN3, FOXP1, FRK, FRMD6, FRYL, FST, FSTL1, FTH1, FUCA1, FXYD3, FXYD5, FYN, G0S2, GABARAP, GADD45A, GALNT7, GAPDH, GARIN4, GASK1B, GCC2, GDA, GDF15, GFUS, GGH, GJB2, GKAP1, GLRX5, GLS, GLUL, GM2A, GNA13, GNB2, GNG13, GOLGA4, GOLIM4, GOLM2, GP2, GPC1, GPC4, GPM6B, GPNMB, GPSM2, GPX1, GPX8, GSN, GSS, GSTA4, GSTP1, H3-3B, H4C2, HACD1, HAS2, HBEGF, HDAC2, HEPACAM2, HERPUD1, HES1, HIBADH, HID1, HIF1A, HIVEP3, HK1, HK2, HMGCR, HMGCS2, HMGN2, HMOX1, HNRNPA1, HOOK1, HOPX, HS3ST1, HSD17B10, HSDL2, HSP90AA1, HSP90AB1, HSP90B1, HSPA14, HSPA1B, HSPA5, HSPA8, HSPH1, HTRA1, ICA1, ID2, ID4, IDH1, IDH2, IER3, IER5, IFI30, IFRD1, IFT43, IGF2R, IGFBP2, IGFBP3, IGFBP4, IL17B, IL33, IL6R, ILK, ING2, INHBB, IQGAP1, IQGAP2, IRAG1, IRS2, ISG20, ITGA1, ITGA2, ITGA6, ITGAV, ITGB1, ITGB6, ITM2A, ITM2B, ITPKC, ITPR1, ITPRID1, ITPRID2, JAG1, JAG2, JAM3, JMY, JOSD2, JUN, JUNB, JUND, JUP, KANK1, KDELR3, KIDINS220, KIF13A, KIF13B, KIF5B, KIRREL1, KIT, KITLG, KLC3, KLF6, KLF7, KLHL21, KLHL29, KRT14, KRT15, KRT17, KRT18, KRT19, KRT23, KRT5, KRT7, KRT8, LAD1, LALBA, LAMA1, LAMA5, LAMB1, LAMB2, LAMC1, LBP, LDHA, LDHB, LEFTY1, LGALS3, LGALS7, LGALSL, LGMN, LHFPL6, LIFR, LIMA1, LIX1L, LMO1, LMO4, LMO7, LMOD1, LPAR1, LPIN2, LPL, LRBA, LRP1, LRRC8C, LRRC8D, LRRFIP1, LSR, LUZP1, LYPD3, LYSMD3, MAGED2, MAGI1, MAGI3, MAL2, MALSU1, MAN2A1, MANF, MAP1B, MAP1LC3A, MAP2, MAP3K8, MAP4K3, MAP7, MAPK13, MAPK14, MAPKAPK3, MARCKS, MATN2, MBNL2, MBP, MDFIC, MDH1, MDH2, MDK, MDM2, ME1, MEF2A, MEF2C, MERTK, METTL9, MFSD6, MGARP, MGLL, MGST1, MGST3, MIA, MIDEAS, MIEN1, MIER1, MLF1, MLKL, MLPH, MMP2, MOCS2, MPRIP, MRFAP1, MSMO1, MSRB1, MSRB3, MT-CO1, MT2A, MTHFD2, MUC15, MVP, MXD4, MYB, MYC, MYCBP2, MYD88, MYG1, MYH11, MYL6, MYL9, MYLK, MYO5B, MYO5C, MYO6, MYOF, NASP, NAV2, NAXD, NCALD, NCOA7, NDFIP1, NDRG1, NDRG2, NDUFA11, NDUFAB1, NDUFB10, NDUFB11, NDUFB5, NDUFB8, NDUFB9, NDUFS8, NECTIN1, NECTIN2, NECTIN4, NEDD4, NEDD9, NEXN, NF1, NFIA, NFKBIA, NFKBIZ, NFYB, NIBAN1, NID1, NME3, NNAT, NOTCH1, NPAS2, NPC2, NPDC1, NPM1, NR4A2, NRG1, NRIP1, NRP1, NRP2, NRTN, NSMCE4A, NT5E, NTN1, NTRK3, NUCB2, NUMA1, OAT, OAZ1, OCLN, OLAH, OLFM2, OLFML2A, OVOL1, OXCT1, P2RX4, PABPC1, PALM2AKAP2, PALS1, PAPSS1, PAQR5, PARD3, PARD6B, PARD6G, PAWR, PCDH18, PCDH9, PCDHGC3, PCLO, PDCD4, PDCL3, PDGFA, PDGFC, PDIA3, PDK4, PDLIM5, PDLIM7, PDPN, PDZD8, PDZK1IP1, PEBP1, PEG3, PELI1, PELO, PERP, PFKFB3, PFKP, PFN1, PGAM1, PGK1, PHB1, PHGDH, PHLDA1, PHLDA3, PHLDB2, PHPT1, PIM3, PKIB, PKN3, PLA2G12A, PLAAT3, PLAC8, PLAU, PLCB4, PLET1, PLK2, PLK3, PLOD1, PLPP1, PLPP2, PLPP3, PLS3, PLSCR1, PLTP, PLXDC2, PLXNB2, PMEPA1, PMVK, PNRC1, PODXL, POFUT2, POGLUT1, POPDC2, POR, POSTN, PPFIBP1, PPIA, PPIL4, PPL, PPM1L, PPP1CA, PPP1R12A, PPP1R14A, PPP1R2, PRAG1, PRDX4, PRDX5, PRELID1, PRELP, PRKAR1A, PRLR, PRNP, PROCR, PRR27, PRR7, PRSS22, PRSS23, PRSS8, PSAP, PSAT1, PSMA7, PSMB10, PSMB9, PSME1, PSME2, PTGDS, PTGES, PTMS, PTN, PTPRD, PTPRF, PTPRZ1, PXDC1, PXN, QSOX1, RAB11FIP1, RAB17, RAB20, RAB25, RAB27A, RAB32, RAB3D, RAB5IF, RAB8B, RAI14, RAN, RASEF, RASL10A, RB1, RBFOX2, RBM3, RBP1, RBPMS, RCAN1, RCN1, RCN2, REEP5, RELL1, RELN, REXO2, RFLNB, RHEB, RHOB, RHOJ, RHOV, RHPN2, RIDA, RNASET2, RND1, RNH1, ROBO2, ROCK1, ROCK2, ROR2, RPL10A, RPL22L1, RPL41, RPL5, RPLP1, RPRML, RPS6KA1, RRAGA, RRAS, RRBP1, RSRP1, RSU1, RTN3, RTN4, S100A11, S100A6, S100B, SASH1, SAT1, SCAMP2, SCARA3, SCARA5, SCARB1, SCG5, SCNN1A, SCNN1B, SCP2, SDC4, SDF2, SEMA3A, SEMA3C, SEMA3D, SEMA5A, SEMA6D, SERINC5, SERPINB5, SERPINB9, SERPINE1, SERPINE2, SERPINH1, SERTAD2, SERTAD4, SESN2, SESTD1, SFR1, SFRP1, SFRP2, SGK1, SH2D4A, SH3GLB1, SHANK2, SHROOM3, SLC14A1, SLC1A1, SLC25A3, SLC25A4, SLC2A1, SLC2A4, SLC34A2, SLC38A2, SLC3A2, SLC41A1, SLC43A2, SLC44A1, SLC45A3, SLC50A1, SLC66A2, SLC6A14, SLC7A1, SLC7A11, SLC7A3, SLC7A5, SLK, SLMAP, SMAD7, SMAGP, SMAP1, SMARCA2, SMARCD2, SMARCE1, SMIM22, SMIM3, SNAI2, SND1, SNORC, SNRPD2, SNX18, SOCS1, SOCS5, SOD1, SOD2, SORBS1, SORT1, SPARC, SPCS2, SPDEF, SPEG, SPHK1, SPINT1, SPINT2, SPRED1, SPRY1, SPTBN1, SPTBN2, SQSTM1, SREBF1, SRGN, SRPRA, SRSF2, SRSF3, ST14, ST3GAL4, ST6GALNAC2, STAP2, STARD10, STC2, STK39, STON2, STRBP, STRN3, STX16, SVIL, SYF2, SYNM, TACC1, TACSTD2, TAF10, TAF4B, TAGLN, TAGLN2, TALDO1, TANC1, TAOK3, TAP1, TAPBP, TAS1R2, TASP1, TAX1BP1, TBX3, TC2N, TENM2, TES, TF, TFAP2B, TFAP2C, TFPI2, TFRC, TGFB1I1, TGFB3, TGFBR3, TGM2, THRSP, TIMM13, TIMP1, TIMP2, TIMP4, TINAGL1, TIPARP, TLE3, TLL1, TLN1, TLN2, TM4SF1, TMBIM4, TMCC3, TMED10, TMED3, TMED9, TMEM123, TMEM150C, TMEM179B, TMEM200C, TMEM47, TMEM59, TMEM59L, TMEM63B, TMOD3, TMPRSS2, TMSB10, TMSB4X, TNFRSF21, TNFSF10, TNRC18, TNRC6A, TNS3, TOMM20, TOR1AIP1, TP53, TP63, TPBG, TPD52L1, TPM1, TPM2, TPM4, TPR, TRAK2, TRIL, TRIM2, TRIM25, TRIM29, TRIOBP, TRMT6, TRPS1, TSC22D1, TSC22D3, TSPAN1, TSPAN18, TSPAN2, TSPAN3, TSPAN7, TSPO, TTC28, TTC3, TUBA4A, TUBB2A, TUBB4B, TUBB6, TWIST1, TXNDC17, TXNIP, UBASH3B, UBC, UBE2E3, UBE2H, UBXN4, UFM1, UGT1A1, ULK1, UPK1B, UQCRH, UQCRQ, VAV3, VCAN, VCL, VDAC2, VMP1, VPS13C, VPS37B, VTCN1, VWA1, WDR1, WEE1, WFDC2, WIPF1, WLS, WNT4, XBP1, XDH, YAF2, YBX1, YBX3, YES1, ZBED3, ZBTB20, ZBTB43, ZC3H12A, ZFAND2A, ZFP36, ZFP36L2, ZFP91, ZFR, ZMIZ1, ZWINT

Column: 41467_2022_35043_MOESM8_ESM.xlsx-ACI_TGFBRi_cluster3-gene
Caption: cell expressing G2/M cell cycle phase markers (G2/Mhigh) or progenitor-like cells expressing alveolar markers (Elf**5**)  Supplementary Dataset 5
Genes (1833): ABCA1, ABCA3, ABCF1, ABHD14B, ABHD2, ABRACL, ACAA2, ACACB, ACADS, ACE2, ACER2, ACER3, ACP3, ACP5, ACP6, ACRBP, ACSL1, ACSL4, ACSM3, ACTA1, ACTA2, ACTG2, ACTN1, ACTN4, ACTR3, ACVR1, ACVR2A, ACY1, ADAMTS1, ADAMTS2, ADAMTS3, ADAMTS4, ADAMTS9, ADD1, ADD3, ADGRA3, ADGRG1, ADGRL2, ADI1, ADIPOR1, ADSS2, AEBP1, AFAP1, AFDN, AFF4, AGFG1, AGPAT4, AGRN, AHR, AKAP11, AKAP12, AKAP9, AKR1B1, ALAD, ALCAM, ALDH2, ALDH7A1, ALDOA, ALDOC, ALKBH5, ALPL, AMD1, AMOTL1, AMPD3, ANGPTL4, ANK3, ANKH, ANKRD11, ANKRD13C, ANKRD50, ANO1, ANO3, ANPEP, ANTXR1, ANXA4, ANXA5, ANXA6, AOC3, AP3D1, APH1A, APH1B, APOE, APP, AQP5, AREG, ARF3, ARF4, ARF5, ARF6, ARFGAP3, ARFGEF3, ARG1, ARG2, ARGLU1, ARHGAP20, ARHGAP21, ARHGAP26, ARHGAP35, ARHGAP42, ARHGAP8, ARHGAP9, ARHGEF25, ARID5A, ARL13B, ARL4A, ARL5B, ARPC1A, ARPC1B, ARPC5L, ARRDC4, ASAH1, ASAP1, ASAP2, ASPH, ASXL1, ATAD2, ATF4, ATP1A1, ATP1A2, ATP1B3, ATP2B1, ATP2B4, ATP5F1E, ATP5MC2, ATP5MG, ATP6V1B1, ATP6V1B2, ATP6V1F, ATRN, ATXN10, AVPI1, AXL, AZIN1, B2M, B4GALT5, BACE2, BAIAP2, BAIAP2L1, BAMBI, BAX, BAZ1A, BAZ2B, BBX, BCAP29, BCAR1, BCHE, BCKDHA, BCKDHB, BCKDK, BCL2L11, BCO2, BECN1, BEX3, BGN, BIRC2, BIRC3, BLTP3B, BLVRB, BMPR1B, BNIP3L, BOC, BOD1L1, BRD1, BRD8, BRK1, BRMS1, BSDC1, BSG, BSPRY, BST2, BTG2, BTN1A1, BTRC, BZW2, C1QBP, C1R, C1S, CABCOCO1, CACNA2D1, CACYBP, CADPS2, CALD1, CALM1, CALML3, CALR, CALU, CAMK2D, CAMK2N1, CAMK4, CAMSAP2, CAND1, CAPG, CAPN2, CAPN8, CAPZB, CARHSP1, CASP8AP2, CAST, CAV1, CAV2, CAVIN1, CAVIN2, CAVIN3, CBFB, CBLB, CBLC, CBX4, CCDC107, CCDC50, CCDC88A, CCL2, CCN1, CCN2, CCND1, CCND2, CCNG1, CCNL1, CCPG1, CCS, CCT2, CCT7, CD14, CD164, CD164L2, CD200, CD24, CD302, CD59, CD63, CD81, CD99, CDC37, CDC42EP1, CDC42EP3, CDC42EP4, CDC50B, CDH1, CDH13, CDH3, CDKN1A, CDKN1B, CDKN1C, CDO1, CDR2, CDV3, CEBPB, CEBPD, CECR2, CEMIP2, CEP126, CEP164, CEP85L, CFAP20, CFAP298, CFL2, CGN, CHD2, CHD3, CHD7, CHD9, CHI3L1, CHKA, CHMP4C, CHN1, CIB1, CIB2, CIRBP, CIRSR, CISD1, CITED1, CITED2, CKB, CKS1B, CKS2, CLCA1, CLCN3, CLDN3, CLDN7, CLDND1, CLINT1, CLIP1, CLIP2, CLMN, CLSTN1, CLTA, CLU, CMIP, CMPK1, CMTM5, CMTM7, CMTM8, CNKSR1, CNN1, CNN3, CNOT1, CNPY2, COA3, COL12A1, COL14A1, COL16A1, COL17A1, COL18A1, COL2A1, COL4A1, COL4A2, COL4A4, COL5A2, COL6A1, COL6A2, COL7A1, COL9A1, COL9A2, COL9A3, COMMD1, COMT, COPS4, COPS9, COPZ1, COQ10B, COTL1, COX17, COX5B, COX6A1, COX6C, COX8A, CP, CPD, CPM, CPNE8, CPSF6, CRB3, CREB3L4, CRELD1, CREM, CRIM1, CRIPT, CRISPLD2, CRYAB, CRYM, CSAD, CSF3, CSRNP1, CSRP1, CST3, CST6, CSTB, CTDSPL, CTIF, CTNNAL1, CTNNBIP1, CTNNBL1, CTNND2, CTR9, CTSC, CTSE, CTSL, CTTNBP2NL, CUL3, CX3CL1, CXCL1, CXCL14, CXCL2, CXXC5, CYB561, CYB5A, CYBA, CYP2U1, CYP51A1, CYRIA, CYSTM1, DAAM1, DAB2, DACT3, DAD1, DAPK1, DBI, DCLK1, DCTN3, DDAH2, DDHD1, DDIT3, DDIT4, DDOST, DDT, DDX17, DDX24, DDX39B, DDX41, DDX46, DEK, DENND2C, DEPTOR, DEXI, DGKI, DHRS4, DHRS7, DHRSX, DHX9, DIAPH1, DIP2C, DIPK2A, DIXDC1, DKC1, DKK3, DLG3, DLK2, DLL1, DMD, DNAJA1, DNAJA2, DNAJB1, DNAJB12, DNAJB4, DNAJC1, DNASE2, DNLZ, DNPH1, DOCK5, DOHH, DPEP1, DPP7, DPYSL3, DSC2, DSC3, DSP, DST, DTD1, DUSP1, DUSP14, DUSP6, DUSP7, DUSP8, DYNLL2, DYNLRB2, DYNLT3, DZIP1, DZIP1L, ECHDC1, ECI1, EDNRA, EEF1A1, EEF1G, EEF2, EEF2K, EFEMP2, EFHD2, EFNA1, EFNB1, EFNB2, EFR3A, EGFL6, EGFR, EGR1, EGR2, EHBP1, EHD1, EHD4, EHMT2, EID1, EIF1B, EIF2AK2, EIF2AK3, EIF2AK4, EIF2B3, EIF2S3, EIF3A, EIF3D, EIF3G, EIF3H, EIF3J, EIF3K, EIF3L, EIF3M, EIF4A2, EIF4B, EIF4E2, EIF4E3, EIF4G2, EIF4G3, EIF4H, ELF3, ELF5, EML2, EMP1, EMP2, ENAH, ENC1, ENG, ENO1, ENSA, ENTPD1, EPAS1, EPB41L2, EPB41L3, EPCAM, EPHB1, EPHX1, EPN3, EPS15, EPS8, ERBB3, ERBB4, ERBIN, ERG28, ERGIC2, ERLEC1, ERN1, ESR1, ESRP1, ETFB, ETHE1, ETNK1, ETS1, ETS2, ETV1, ETV5, EVA1B, EVA1C, EVL, EVPL, EXOSC5, EXOSC7, EXPH5, EXT1, EZR, FABP5, FADS1, FAM107B, FAM110A, FAM114A1, FAM13C, FAM184A, FAM20C, FAM241B, FAM3C, FAR1, FAT1, FBLIM1, FBLN2, FBN1, FBP2, FBXL22, FBXO11, FBXO30, FBXO32, FBXO6, FDFT1, FDPS, FDX2, FERMT1, FERMT2, FEZ1, FGD6, FGF1, FGFR1, FGFRL1, FHOD3, FJX1, FKBP4, FKBP5, FKBP9, FLNA, FMOD, FNBP1L, FOSB, FOSL1, FOXC1, FOXN3, FOXO1, FRK, FRMD4B, FRMD6, FRYL, FST, FSTL1, FTH1, FUBP1, FUCA1, FUCA2, FURIN, FXYD3, FYN, FYRD1, FZD1, G0S2, GABARAP, GADD45B, GADD45G, GADD45GIP1, GALNT18, GALNT2, GALNT7, GAPDH, GAS1, GAS6, GASK1B, GATD3, GCC2, GCHFR, GCNT2, GDA, GDF15, GEM, GFUS, GGH, GGTA1, GHR, GJA1, GK, GKAP1, GLRX5, GLS, GMFG, GMNN, GNAI2, GNAS, GNB2, GNG10, GNG13, GOLGA4, GOLGB1, GOLIM4, GOLM2, GP2, GPATCH1, GPATCH8, GPC4, GPCPD1, GPM6B, GPNMB, GPRC5B, GPSM2, GPSM3, GPX1, GPX8, GRB14, GRPEL1, GSN, GSTA4, GSTO1, GSTP1, GSTZ1, GTF2A1, H1-4, H3-3A, H3-3B, H3-5, H4C2, HACD1, HACD2, HAS2, HBS1L, HDGFL3, HDHD3, HEPACAM2, HERPUD1, HES1, HEXIM1, HGF, HIBADH, HID1, HIF1A, HIGD2A, HINT1, HINT2, HIPK2, HIVEP3, HK1, HK2, HM13, HMGCR, HMGCS1, HMGCS2, HMGN2, HMGN3, HMOX1, HNRNPUL2, HOMER2, HOPX, HPN, HS2ST1, HS3ST1, HSD17B8, HSP90AA1, HSP90AB1, HSP90B1, HSPA13, HSPA14, HSPA1B, HSPA2, HSPB8, HSPD1, HSPH1, HTRA1, ICA1, ICAM1, ID3, ID4, IDH1, IER5, IER5L, IFITM1, IFITM3, IFNGR1, IFRD1, IGF1R, IGF2R, IGFBP2, IGFBP4, IGFBP5, IGFBP7, IL17B, IL33, IL6R, ILK, ING2, INSIG1, INTS6, IQGAP2, IRAG1, IRF1, IRF6, IRS2, IRX1, IRX3, IRX4, IRX5, ISG20, ITGA1, ITGA6, ITGA8, ITGAV, ITGB1, ITGB6, ITM2B, ITPA, ITPR1, ITPR2, ITPRID1, ITPRID2, IVD, IVNS1ABP, JAG1, JAG2, JAM2, JAM3, JMY, JTB, JUNB, JUND, KANK1, KCNH1, KCNK1, KCNQ5, KCTD1, KCTD14, KCTD5, KDELR3, KDM1A, KDM5B, KDM6B, KIDINS220, KIF13A, KIRREL1, KIT, KITLG, KLC3, KLF10, KLF13, KLF5, KLF7, KLF9, KLHL22, KLHL29, KMT2A, KMT2E, KMT5A, KRAS, KRT14, KRT15, KRT17, KRT18, KRT19, KRT23, KRT5, KRT7, KRT8, KTN1, LAD1, LALBA, LAMA1, LAMB1, LAMB3, LAMC1, LAMC2, LAMP2, LAMTOR1, LAMTOR4, LAPTM4B, LASP1, LBP, LCMT1, LCN2, LDHA, LDHB, LDLR, LEFTY1, LENG8, LGALS7, LGALSL, LGMN, LGR4, LHFPL6, LIFR, LIG3, LIMA1, LIMS2, LIX1L, LMAN1, LMNA, LMO1, LMO4, LMO7, LMOD1, LONRF3, LPAR1, LPIN2, LPL, LRBA, LRCH1, LRIG3, LRP1, LRP6, LRRC41, LRRC59, LRRC8C, LRRC8D, LRRFIP1, LSR, LTBP2, LTBP4, LUC7L3, LUZP1, MACC1, MACF1, MACROH2A1, MAD2L2, MAFB, MAFG, MAGED2, MAGI1, MAGI2, MAL2, MALT1, MAML2, MAN1A1, MAN1A2, MAN2A1, MAN2B1, MANF, MAP2, MAP3K13, MAP3K2, MAP3K20, MAP4, MAP4K3, MAP7, MAPK13, MAPK14, MAPKAPK3, MARCKS, MARVELD3, MAST3, MATN2, MATR3, MBP, MCEE, MCTP2, MDK, MDM2, ME1, MED13L, MEF2A, MEF2C, MERTK, MESD, MET, METTL9, MEX3C, MFGE8, MFSD6, MFSD6L, MGAT4B, MGLL, MGP, MGST1, MGST2, MGST3, MIA, MICALL1, MICOS10, MIDEAS, MIEN1, MIER1, MINDY1, MLPH, MME, MMP15, MMP2, MMP3, MNS1, MOCS2, MPC2, MPDZ, MPP7, MPPED2, MPRIP, MPST, MPZL1, MPZL2, MRPL17, MRPL27, MRPL54, MRPS12, MRPS18A, MRPS18B, MRPS21, MRPS24, MRPS33, MSMO1, MSRB1, MSRB2, MSRB3, MT-ATP6, MT-CO1, MT-CO2, MT-CO3, MT-CYB, MT-ND1, MT-ND2, MT-ND5, MT-ND6, MT1M, MT2A, MTCL1, MTFR1L, MTSS1, MTUS1, MUC15, MUL1, MUSTN1, MVP, MXD4, MYB, MYC, MYD88, MYG1, MYH11, MYL6, MYL9, MYLIP, MYLK, MYO10, MYO5B, MYO5C, MYO6, MYOF, N4BP1, NABP1, NABP2, NACA, NACC2, NAMPT, NANS, NASP, NAV2, NAXD, NCALD, NCOA1, NCOA7, NCOR2, NDEL1, NDRG1, NDRG2, NDUFB8, NDUFB9, NECAP2, NECTIN1, NEDD4, NEDD4L, NEDD9, NEO1, NEURL3, NEXMIF, NEXN, NF1, NFAT5, NFE2L2, NFIB, NFIL3, NFKB1, NFKBIA, NFKBIZ, NFS1, NFYB, NGRN, NIBAN1, NID1, NIPSNAP2, NIPSNAP3B, NME1, NME2, NME3, NNAT, NOCT, NONO, NOP16, NOP53, NOTCH2, NPAS2, NPC2, NPDC1, NPTN, NPTX2, NR1I4, NR4A1, NR4A2, NRARP, NRBF2, NRBP1, NRG1, NRG2, NRP1, NRP2, NSMF, NT5E, NTAN1, NTMT1, NTN1, NTRK3, NUCLEOLIN, NUDT16L1, NUDT2, NUDT4, NUDT8, NUMA1, OAT, OGFRL1, OGT, OLA1, OLAH, OLFML2A, OPTN, ORMDL2, OSMR, OTOS, OXCT1, OXR1, P2RX4, P3H3, P4HA1, P4HA2, PABPC4, PABPN1, PAK1, PALM2AKAP2, PAM, PANK3, PANX1, PAPSS1, PAQR5, PAQR7, PARD3B, PARD6G, PARK7, PARP9, PARVA, PAWR, PBX3, PBXIP1, PCCB, PCDH18, PCDH7, PCDH9, PCDHGC3, PCF11, PCK2, PCNA, PCP4, PDAP1, PDE4B, PDE7A, PDGFA, PDGFC, PDHA1, PDIA5, PDK4, PDLIM3, PDLIM4, PDLIM5, PDLIM7, PDPN, PDS5B, PDZD2, PDZD8, PEBP1, PELI1, PELI2, PELO, PER2, PERP, PEX11A, PFDN1, PFDN2, PFDN5, PFKP, PFN1, PGAM1, PGAP2, PGF, PGPEP1, PGR, PGRMC2, PHACTR2, PHB1, PHGDH, PHLDA1, PHLDA3, PICALM, PIGT, PIGX, PIK3CA, PIK3R1, PJA1, PKIB, PKM, PKP4, PLA2G12A, PLA2R1, PLAAT3, PLAC8, PLAT, PLAU, PLCB4, PLCE1, PLCL2, PLEC, PLEKHA4, PLEKHB1, PLEKHF1, PLEKHH3, PLET1, PLIN2, PLK2, PLK3, PLOD1, PLPP1, PLPP3, PLSCR1, PLTP, PLXDC2, PLXNB2, PMEPA1, PMP22, PMVK, PNISR, PNN, PNRC1, PODXL, POF1B, POGLUT1, POLDIP3, POLR1G, POLR3GL, POPDC2, POR, POSTN, POU3F3, PPDPF, PPFIBP1, PPIA, PPIC, PPIF, PPIL4, PPL, PPM1L, PPP1CA, PPP1CB, PPP1R12A, PPP1R12C, PPP1R14A, PPP1R14B, PPP1R1B, PPP3CA, PPP3R1, PRAG1, PRDX1, PRDX2, PRDX3, PRDX4, PRDX6, PRELP, PRKAR2B, PRKCA, PRKCI, PRLR, PRNP, PROCR, PROS1, PRR27, PRR7, PRSS22, PRSS23, PSAP, PSAT1, PSD3, PSMA4, PSMB10, PSMB5, PSMB9, PSMC2, PSMD12, PSMD5, PSMD8, PSME1, PSME2, PTBP1, PTGDS, PTGES, PTGES3L, PTK2B, PTMS, PTN, PTP4A1, PTPN1, PTPRD, PTPRE, PTPRF, PTPRM, PTPRZ1, PTS, PTX3, PUM1, PWWP2A, PXDC1, PXN, QSOX1, QSOX2, RAB11FIP1, RAB17, RAB20, RAB21, RAB22A, RAB25, RAB27A, RAB32, RAB3D, RAB5IF, RAB6A, RAB8B, RABAC1, RABGEF1, RAC1, RACK1, RAI14, RALGDS, RANBP10, RANBP2, RAP1A, RAP1B, RAP2C, RASA1, RASAL2, RASEF, RASL10A, RASL11A, RASSF3, RASSF4, RASSF8, RB1CC1, RBBP6, RBFOX2, RBM19, RBM26, RBMX, RBP1, RBPMS, RBX1, RCAN1, RCN1, RCN3, REEP5, RELA, RELL1, RELN, RERE, RESF1, REXO1, REXO2, RFLNB, RGL3, RGS12, RGS2, RHOB, RHOC, RHOJ, RHOQ, RHOV, RHPN2, RING1, RIOK3, RNASEH2A, RNASET2, RND3, RNF10, RNF144B, RNF19A, RNF19B, RNF213, RNH1, RNPEP, RNPS1, ROBO2, ROCK2, ROR2, RPL10, RPL11, RPL12, RPL13, RPL13A, RPL14, RPL15, RPL17, RPL18, RPL18A, RPL19, RPL22L1, RPL23, RPL23A, RPL24, RPL26, RPL27, RPL27A, RPL28, RPL29, RPL3, RPL30, RPL31, RPL32, RPL34, RPL35, RPL36, RPL36A, RPL36AL, RPL37A, RPL39, RPL4, RPL41, RPL5, RPL6, RPL9, RPLP0, RPLP1, RPN1, RPP21, RPRM, RPS10, RPS15, RPS15A, RPS16, RPS18, RPS19BP1, RPS20, RPS23, RPS24, RPS27L, RPS29, RPS3, RPS3A, RPS5, RPS7, RPS8, RPSA, RRAGA, RRAS, RRP12, RSBN1, RSPH9, RSRP1, RSU1, RTN1, RTN4, RYBP, S100A10, S100A11, S100A6, SAE1, SAMD4A, SAMD4B, SAMD8, SARAF, SASH1, SAT1, SBSN, SCARA3, SCARA5, SCARB1, SCARB2, SCD5, SCG5, SCNN1A, SCNN1B, SCP2, SDC1, SDC2, SDC3, SDC4, SDE2, SDF2, SDF4, SDHAF1, SEC14L1, SEC61B, SECISBP2L, SELENOS, SEMA3C, SEMA5A, SEMA6D, SENP2, SERF2, SERINC2, SERINC5, SERP1, SERPINB5, SERPINB9, SERPINE1, SERPINE2, SERPINH1, SERTAD1, SERTAD2, SERTAD4, SESN2, SFN, SFR1, SFRP1, SFRP2, SFXN3, SGK1, SH2D4A, SH3D19, SH3GLB1, SH3GLB2, SHANK2, SHISA8, SHROOM3, SHTN1, SIAH2, SIK2, SIRT5, SKIC8, SKIL, SKP1, SLC12A2, SLC14A1, SLC16A1, SLC1A1, SLC1A5, SLC20A1, SLC25A25, SLC25A39, SLC25A4, SLC25A5, SLC2A1, SLC2A4, SLC30A4, SLC35F5, SLC38A2, SLC39A14, SLC39A6, SLC39A7, SLC3A2, SLC41A1, SLC43A2, SLC44A1, SLC66A2, SLC6A14, SLC6A6, SLC6A8, SLC7A11, SLC7A3, SLC7A5, SLCO3A1, SLK, SLMAP, SMAD7, SMAGP, SMAP1, SMARCA1, SMARCA2, SMARCA4, SMARCC1, SMARCC2, SMARCD2, SMC6, SMIM14, SMIM22, SMIM3, SMIM31, SMTN, SNAI2, SND1, SNORC, SNRNP70, SNW1, SNX18, SOBP, SOCS1, SOCS3, SOCS5, SOD2, SORBS1, SORT1, SOSTDC1, SOWAHC, SOX10, SP3, SPAG9, SPARC, SPCS2, SPCS3, SPDEF, SPECC1, SPEF2, SPEG, SPEN, SPHK1, SPINT1, SPINT2, SPRED1, SPRY1, SPRYD7, SPTBN1, SPTBN2, SQLE, SQSTM1, SRC, SREBF1, SREBF2, SRF, SRGN, SRP68, SRPRA, SRPX, SRSF2, SRSF5, SRSF6, SS18L2, SSBP3, SSPN, SSR2, SSR4, ST13, ST14, ST3GAL1, ST3GAL4, ST6GAL1, STAP2, STARD10, STARD3, STAT3, STC2, STEAP4, STIM1, STK40, STON2, STRBP, STRN3, STX16, SUCO, SUGT1, SULF2, SUMO1, SUPT4H1, SUPT6H, SUSD6, SVIL, SYF2, SYNJ2, SYNM, SYNPO2, SYS1, SYTL2, TACC1, TACSTD2, TAF10, TAF4B, TAFA5, TAGLN, TAGLN2, TANC1, TANK, TAOK3, TAS1R2, TAX1BP1, TBC1D1, TBX3, TCEAL9, TCF7L2, TDG, TEAD2, TECPR1, TECR, TENM2, TES, TESC, TF, TFAP2B, TFAP2C, TGFB1I1, TGFB3, TGFBR3, TGIF1, TGM2, THBS1, THRA, THRAP3, THRB, THRSP, TIAM1, TIFA, TIMM13, TIMM17A, TIMM23, TIMM8B, TIMP2, TIMP3, TIMP4, TINAGL1, TIPARP, TKT, TLCD4, TLE3, TLE4, TLL1, TLN1, TLN2, TM4SF1, TM9SF2, TM9SF3, TMBIM4, TMED10, TMED2, TMED3, TMED4, TMED9, TMEM150C, TMEM176A, TMEM179B, TMEM200C, TMEM205, TMEM38B, TMEM47, TMEM51, TMEM59, TMEM63A, TMEM63B, TMEM98, TMOD3, TMSB10, TMSB4X, TNFRSF11A, TNFRSF11B, TNFRSF1A, TNFRSF21, TNFSF10, TNFSF12, TNIK, TNIP1, TNRC18, TNRC6A, TNS1, TNS3, TOP1, TOR1AIP1, TOR1AIP2, TP53I11, TP53I3, TP53INP2, TP63, TPBG, TPD52, TPD52L1, TPM1, TPM2, TPM4, TPPP3, TPR, TRABD, TRAF4, TRAK2, TRAM1, TRAPPC6A, TRERF1, TRIB1, TRIB3, TRIL, TRIM2, TRIM25, TRIM29, TRIM8, TRIOBP, TRIP11, TRIT1, TRMT6, TRPS1, TSC22D1, TSC22D2, TSG101, TSHZ2, TSKU, TSPAN1, TSPAN12, TSPAN2, TSPAN3, TSPO, TSPYL1, TSPYL2, TSR1, TST, TTC14, TTC28, TTC7A, TTC9, TUBA1A, TUBA1B, TUBB, TUBB2A, TUBB6, TUSC3, TUT4, TVP23B, TXNDC17, TXNRD1, U2AF1, UBA5, UBASH3B, UBE2D3, UBE2E3, UBE2H, UBE2L3, UBE2Q2, UBE2S, UBN2, UBQLN1, UCP2, UFC1, UFL1, UFM1, UGDH, UGGT1, UGP2, UGT1A1, ULK1, UNC119B, UNC5B, UPK1B, UQCRFS1, UQCRH, URGCP, USP28, USP3, USP38, USP54, UTRN, VAPA, VAPB, VAT1, VAV3, VBP1, VCAN, VCL, VDAC1, VDR, VEGFA, VIM, VPS13A, VPS13C, VPS37B, VSIR, VWA1, WDFY2, WDR1, WEE1, WFDC2, WIPF1, WLS, WNK2, WNK4, WNT4, WNT6, WSB1, WWTR1, XBP1, XDH, YAP1, YBX1, YBX3, YES1, YPEL3, YTHDC1, YWHAE, YWHAG, YY1, ZBED3, ZBTB10, ZBTB16, ZBTB20, ZBTB38, ZBTB43, ZC3H12A, ZC3H15, ZC3H18, ZCCHC7, ZDHHC18, ZFAND2A, ZFAND5, ZFHX3, ZFP36, ZFP36L1, ZFP36L2, ZFP91, ZMIZ1, ZYX
